Paper: PMC11525187
Source: Rummagene, which extracts columns of genes from supplementary tables. Genes are given as human symbols even where the study used another organism, and not in the table's order.

Column: 41586_2024_8087_MOESM1_ESM.pdf-40-ATP5IF1_Tumor_1
Genes (6): ANXA2 EEF1B2 GLO1 GNAS GSTP1 TBXT

Column: 41586_2024_8087_MOESM1_ESM.pdf-40-RPL38
Genes (5): NDUFB7 NHP2 RPS26 TIMM50 TMEM147

Column: 41586_2024_8087_MOESM5_ESM.xlsx-Antibody_info-Antibody
Genes (30): AQP1 AQP2 CA9 CALB1 CCL2 CD163 CD36 CD4 CD68 CD8A CP FOXP3 GATA3 KRT14 KRT19 KRT5 KRT7 LRP2 MGP MLPH MUC2 PECAM1 PTPRC SERPINE1 SLC2A1 SMN1 SOX9 TFF1 UCHL1 UMOD

Column: 41586_2024_8087_MOESM5_ESM.xlsx-CODEX_cycle_info-Antibody
Genes (44): AQP1 AQP2 AR BAP1 CA9 CALB1 CCL2 CD163 CD274 CD36 CD4 CD44 CD68 CD8A CDKN2A CP CTLA4 CXCL13 ENTPD1 FOXP3 GATA3 HIF1A KRT14 KRT19 KRT5 KRT7 LAMP1 LRP2 LYVE1 MGP MLPH MMP9 MT-CO2 MUC2 PECAM1 PTPRC SERPINE1 SLC2A1 SLC39A6 SMN1 SOX9 TFF1 UCHL1 UMOD

Column: 41586_2024_8087_MOESM7_ESM.xlsx-Pancreas-gene
Genes (1247): A1CF A2M ABCA1 ABCA10 ABCA5 ABCA6 ABCA8 ABCA9 ABCC3 ABCC4 ABCC8 ABCC9 ABI3BP ABLIM1 ABLIM2 ABR ABTB3 ACADL ACER3 ACOXL ACSL1 ACSL4 ACSM3 ACTN1 ACTR3C ADAM12 ADAM19 ADAM23 ADAM28 ADAMTS1 ADAMTS12 ADAMTS2 ADAMTS9 ADAMTSL1 ADAMTSL3 ADAP2 ADARB2 ADCY3 ADGRB3 ADGRG6 ADGRL2 ADGRL3 ADGRL4 ADGRV1 AEBP1 AFF3 AGBL4 AGTR1 AHR AKAP12 AKAP7 AKNA ALDH1A1 ALOX5 ALS2 AMPH AMY2A ANK2 ANK3 ANKRD28 ANKS1B ANO2 ANTXR1 ANXA4 ANXA5 AOAH AOX1 AP1B1 AP1S2 AP2A2 APBB2 APPL1 ARAP2 AREG ARFGEF3 ARHGAP15 ARHGAP18 ARHGAP24 ARHGAP29 ARHGAP31 ARHGAP42 ARHGAP44 ARHGAP6 ARHGEF26 ARHGEF38 ARHGEF6 ARNT2 ARRDC4 ASAH1 ASB9 ASIC2 ASTN2 ATG7 ATP10A ATP1A1 ATP1B1 ATP1B3 ATP6V0A2 ATP6V1B2 ATP8A1 ATP8B4 ATRNL1 AXL B4GALT5 BACE2 BACH2 BAIAP3 BANK1 BCAT1 BCL11A BCL11B BCL2 BICC1 BICDL2 BLK BLNK BMP2K BMP5 BMPR1B BNC2 BTG2 C1S C1orf21 C2CD4B C3 C6 C7 C9orf72 CA8 CAB39L CACHD1 CACNA1A CACNA1B CACNA1C CACNA1D CACNA2D1 CACNA2D3 CACNB2 CADM1 CADM2 CADPS CADPS2 CALCRL CALD1 CAMK1D CAMK2B CAMK4 CASK CASP10 CASR CASTOR2 CATSPERB CCDC102B CCDC198 CCDC80 CCN1 CCN2 CD163 CD2 CD24 CD247 CD36 CD38 CD53 CD69 CD74 CD86 CD9 CD96 CDC14A CDH10 CDH11 CDH19 CDH22 CDK15 CDK17 CEBPD CEL CELA2B CELA3A CELA3B CELF4 CEP126 CEP128 CEP170 CEP70 CFAP221 CFH CFTR CHD5 CHGA CHGB CHL1 CHN1 CHRM3 CHST15 CHST9 CHSY3 CIITA CIROZ CKLF CLEC2D CLEC7A CLIC4 CLMN CLMP CLPS CLU CMTM8 CNKSR3 CNOT6L CNTN1 CNTN3 CNTN4 CNTN5 CNTNAP3B CNTNAP5 COL12A1 COL14A1 COL18A1 COL1A1 COL1A2 COL3A1 COL4A1 COL4A2 COL5A1 COL5A2 COL6A1 COL6A2 COL6A3 COL8A1 COX7A2L CPA1 CPA2 CPA3 CPB1 CPE CPEB4 CPED1 CPM CPNE4 CPVL CRACD CREB3L2 CREB5 CRIM1 CRISPLD2 CRY1 CRYBG1 CSF2RA CSGALNACT1 CSMD3 CSRNP3 CTIF CTNNA2 CTNNA3 CTNNAL1 CTNNBL1 CTNND2 CTRB1 CTRB2 CTRC CTSB CTTNBP2 CUZD1 CXCR4 CYFIP2 CYRIA CYTIP DAB2 DACH1 DACH2 DAPK1 DAPK2 DCDC2 DCLK2 DCN DDAH1 DENND3 DENND5B DEPTOR DGKB DIPK1A DIPK2B DISC1 DLC1 DLG2 DMD DMXL2 DNAH5 DNM3 DNMBP DOCK3 DOCK4 DOCK5 DOCK6 DOCK9 DOK6 DPP10 DPP6 DPY19L2 DPYD DPYSL3 DSCAM DSCAML1 DST DTNA DUSP16 DYNC1I1 DZIP1 EBF1 ECE1 EDARADD EDIL3 EDNRA EEIG2 EEPD1 EGF EGFL7 EGFR EHBP1 EHD4 EIF2AK3 EIF2AK4 ELAPOR1 ELAVL4 ELK3 ELN ELOVL5 EMB EMCN EMP1 ENAH ENOX1 ENPP3 ENTREP2 EPAS1 EPB41L2 EPB41L3 EPB41L4A EPB41L4B EPHA3 EPHA6 EPS8 ERBB3 ERBB4 ERC2 ERG ERN1 ERO1B ERRFI1 ESR1 ESRRG ETS1 ETS2 ETV1 EVA1C EYS F13A1 F3 FAM110B FAM135B FAM13A FAP FBLN1 FBN1 FBXL7 FBXW7 FCGR2A FCHO2 FCHSD2 FCRL1 FCRL5 FER FERMT2 FGD2 FGD5 FGF12 FGF14 FGFR1 FGFR2 FHIP1A FHOD3 FIGN FILIP1L FKBP1A FLNA FLRT2 FLT1 FMN1 FMN2 FMNL2 FN1 FNDC3B FOXP2 FRAS1 FRMD4A FRMD4B FRMD6 FRMPD4 FRY FSTL1 FSTL5 FTH1 FTL FUT8 FXYD2 FYB1 FYB2 FYN G6PC2 GAB1 GAB2 GABRB3 GAD2 GALC GALNT13 GALNT18 GAREM1 GAS2 GAS6 GAS7 GATA2 GATM GCG GCH1 GDA GDAP1 GEM GFPT2 GIPC2 GIPR GK GLCCI1 GLI3 GLIS3 GLS GLUL GMCL1 GNA13 GNAI1 GNAO1 GNAS GNB4 GNG4 GOLGA8B GP2 GPC6 GPM6A GPM6B GPNMB GPR137B GPR155 GPR158 GPR183 GRAP2 GRB10 GREB1 GRHL2 GRIA2 GRIA3 GRIK2 GRIN2A GRK5 GRM7 GUCY1A1 GULP1 H1-10 HADH HAP1 HAVCR2 HCLS1 HDAC9 HDC HECW2 HEG1 HERPUD1 HEXA HGD HIF1A HIP1R HLA-DPB1 HLA-DQB1 HLA-DRA HLA-DRB1 HMCN1 HMGCLL1 HNF1B HNF4G HNRNPLL HOMER1 HOMER2 HPGD HPGDS HS6ST3 HSD17B2 HSH2D HSP90B1 HSPG2 HYCC1 ID2 IFNGR1 IFRD1 IGFBP7 IGSF11 IKZF1 IKZF2 IKZF3 IL18R1 IL1R1 IL1RAPL1 IL1RAPL2 IL22RA1 IL33R IL4R IL7R INHBA INPP5D INS INSR IPCEF1 IQCJ-SCHIP1 IRAG1 IRAG2 IRAK3 IRF8 ISL1 ITGA1 ITGA4 ITGA5 ITGA6 ITGA9 ITGAX ITGB8 ITGBL1 ITK ITPRID2 ITPRIP ITSN1 JAG1 JAKMIP2 KALRN KANK1 KANSL1L KAT2B KAZN KCNB2 KCNC2 KCND2 KCND3 KCNG3 KCNH7 KCNIP1 KCNJ15 KCNJ16 KCNJ3 KCNJ6 KCNMA1 KCNMB2 KCNN2 KCNN3 KCNQ5 KCNT2 KCTD16 KCTD8 KHDRBS2 KHDRBS3 KIAA0319 KIAA1217 KIAA1549 KIAA1549L KIAA1671 KIF12 KIF26B KIF5C KIFC3 KIRREL3 KIT KLHL29 KLHL6 KSR1 KSR2 LAMA2 LAMA4 LAMB1 LAMC1 LAPTM5 LCP1 LCP2 LDB2 LEPR LGI4 LGR4 LHFPL6 LIMA1 LIMCH1 LINGO2 LITAF LMAN1 LMCD1 LMNA LMO3 LMO4 LONRF2 LPAR1 LPAR6 LPCAT2 LPGAT1 LRFN5 LRIG1 LRIG3 LRMDA LRP1 LRRC36 LRRC4C LRRK1 LRRK2 LRRTM3 LRRTM4 LSAMP LTBP1 LUM LYN MAGI2 MAGI3 MAML3 MAMLD1 MANBA MAP1B MAP2 MAP3K13 MAP3K21 MAP3K5 MAP3K8 MAPK10 MAPK4 MARK1 MATN2 MB21D2 MCF2L MCTP1 MCTP2 MECOM MED12L MEF2C MEIS1 MEIS2 MERTK MFSD1 MGAT1 MGAT4C MGAT5 MGP MICAL2 MIPOL1 MITF MKNK1 MLIP MLXIPL MMP16 MOB1B MOB3B MPPED2 MRAP2 MRC1 MRC2 MS4A1 MS4A2 MS4A4A MS4A4E MS4A6A MS4A7 MS4A8 MSN MSR1 MSRA MSRB3 MT2A MTMR7 MTSS1 MTUS1 MTUS2 MUC6 MYO10 MYO16 MYO1F MYO3A MYOM1 MYRIP MYT1L MZB1 NAA16 NAA20 NAALADL2 NALCN NALF1 NAMPT NAV2 NAV3 NBEA NCAM1 NCAM2 NCK2 NDEL1 NDUFAF6 NEBL NECTIN3 NEDD4L NEDD9 NEGR1 NEURL1 NEXN NFASC NFATC1 NFATC2 NFIB NHS NHSL1 NIBAN1 NID1 NISCH NKAIN2 NKAIN3 NKX2-2 NLGN1 NLGN4X NLGN4Y NMNAT2 NMNAT3 NNMT NOL4 NOMO1 NOMO3 NOSTRIN NOTCH3 NOVA1 NPAS3 NPFFR2 NPL NPNT NR5A2 NR6A1 NRCAM NRG1 NRG4 NRP1 NRP2 NRXN1 NRXN3 NTM NTN4 NTNG1 NXN OLR1 ONECUT1 OSBPL10 OSBPL1A OSMR OTOGL OTULINL OXNAD1 P2RX1 P2RY14 PACRG PAG1 PAK3 PALLD PALM2AKAP2 PALMD PAPPA PAPPA2 PAPSS2 PARD3B PARM1 PARP15 PARP4 PARP8 PARVG PAX5 PAX6 PBX1 PCDH17 PCDH9 PCLO PCMTD1 PCSK1N PCSK2 PDCD4 PDE10A PDE11A PDE1A PDE1C PDE3A PDE4B PDE5A PDE7B PDE8B PDGFC PDGFD PDGFRA PDGFRB PDK1 PDK4 PDLIM1 PDLIM5 PDZD2 PEAK1 PECAM1 PELI2 PFKFB2 PGCKA1 PGM1 PHACTR1 PHACTR2 PHF20 PHF21B PHLDB1 PHYHIPL PID1 PIK3R3 PIK3R5 PIM2 PIP4K2A PIP5K1B PITPNC1 PKHD1 PKP2 PLAGL1 PLCB1 PLCB4 PLCE1 PLCG2 PLCL1 PLCXD3 PLD1 PLEKHG1 PLEKHH3 PLEKHS1 PLOD2 PLPP1 PLPP3 PLPPR1 PLPPR4 PLVAP PLXDC2 PLXNA2 PNLIP PNLIPRP1 PNPLA7 PODXL POU2AF1 POU2F2 POU6F2 PPARD PPFIA2 PPFIBP1 PPM1E PPM1H PPP1R14C PPP1R16B PPP2R2B PPP2R5C PPP4R4 PPY PRDM1 PRDM16 PREX2 PRICKLE2 PRKAG2 PRKCA PRKCB PRKCH PRKCQ PRKD1 PRKG1 PRKX PROM1 PRR16 PRRX1 PRSS1 PRSS2 PRSS23 PRUNE2 PSAP PTH2R PTP4A3 PTPN14 PTPN22 PTPRB PTPRC PTPRE PTPRG PTPRK PTPRM PTPRN2 PTPRT PTPRZ1 PXK PYHIN1 QKI RAB20 RAB26 RAB30 RAB31 RAB3C RAB3IP RAI14 RALGPS2 RALYL RANBP17 RAP1GAP2 RAPGEF1 RAPGEF4 RAPGEF5 RASA3 RASEF RASGRF2 RASGRP1 RASSF4 RBFOX3 RBM47 RBMS2 RBMS3 RBP4 RBPJ RBPJL RBPMS RCAN2 RCSD1 REG1A RERG RESF1 RFX2 RFX6 RGL1 RGS1 RGS13 RGS17 RGS2 RGS7 RHBDF2 RHEX RHOH RHOJ RIMBP2 RIMS2 RIN3 RIPOR2 RNF130 RNF144A RNF144B RNF150 RNF152 ROBO1 ROBO2 ROR2 RPH3AL RPS6KA2 RRBP1 RTN1 RUNX1T1 RUNX2 RUNX3 RYR2 SAMD3 SAMD4A SAMD5 SAMSN1 SARAF SASH1 SAT1 SCD5 SCG5 SCGN SCML4 SCN2A SCN7A SCN8A SCN9A SCTR SDCBP SDK1 SEC14L1 SEC24A SEL1L SEL1L3 SEMA3B SEMA3C SEMA3E SEMA4D SEMA5A SEMA6A SEMA6D SEPTIN11 SERPINE1 SERPINI2 SEZ6L SGCD SGIP1 SGK1 SGSM1 SH2B3 SH3BP5 SH3GL2 SH3PXD2B SH3RF3 SH3YL1 SHANK3 SHC4 SHISA6 SHISA9 SHISAL2B SHROOM2 SHROOM3 SIM1 SIPA1L1 SIPA1L2 SIPA1L3 SKAP1 SLA SLC11A1 SLC16A10 SLC16A12 SLC16A7 SLC17A4 SLC18A2 SLC19A2 SLC1A1 SLC1A2 SLC1A3 SLC22A23 SLC24A3 SLC25A21 SLC25A36 SLC26A2 SLC30A8 SLC35F1 SLC35F3 SLC35F4 SLC38A4 SLC39A14 SLC3A1 SLC44A1 SLC44A5 SLC4A10 SLC4A4 SLC7A2 SLC8A1 SLCO2A1 SLCO2B1 SLCO5A1 SLFN12L SLIT2 SLIT3 SMARCA1 SMOC1 SMYD3 SNAP25 SNAP91 SNCA SNRK SNTB1 SNTG1 SNTG2 SOAT1 SOBP SORBS1 SORBS2 SORCS1 SOX5 SOX6 SP110 SP140 SPAG16 SPARC SPARCL1 SPATA6 SPATA6L SPATS2 SPC25 SPCS2 SPECC1 SPINK1 SPOCK3 SPP1 SPRED1 SPRY1 SPSB1 SPTBN1 SPTBN4 SRGAP2 SRGAP2B SRGN SRRM3 SST SSX2IP ST18 ST3GAL3 ST3GAL6 ST6GAL1 ST6GALNAC3 ST6GALNAC5 ST8SIA1 STAM STARD13 STAT4 STK17A STK17B STK32B STOM STOX2 STRBP STX3 STX7 STXBP5L STXBP6 SUGCT SULF1 SUSD4 SVEP1 SWAP70 SYBU SYK SYNPO2 SYT1 SYT14 SYT16 SYT7 SYTL3 TACC1 TACC2 TANC2 TBC1D14 TBXAS1 TC2N TCERG1L TCF4 TENM2 TENM3 TENM4 TENT5A TENT5C TESC TESPA1 TFCP2L1 TFEB TFEC TFPI TFRC THAP12 THBS1 THBS2 THEMIS THEMIS2 THSD4 THSD7A TIMP3 TLR2 TM4SF4 TMEM108 TMEM131L TMEM132D TMEM178B TMEM196 TMEM236 TMOD1 TMPRSS2 TMTC1 TNFAIP2 TNFAIP3 TNIK TNS1 TOP6BL TOX3 TP53INP1 TPD52 TPM1 TPSAB1 TPSB2 TPST2 TRABD2B TRAF3IP3 TRAM2 TRHDE TRIM9 TRPC6 TRPM2 TRPM3 TSC22D3 TSGA10 TSHZ2 TSPAN5 TTC39C TTC8 TTR TTYH3 TUBB6 TXNDC11 TXNDC5 TYMP UACA UNC13A UNC5C UNC5D UNC79 UNC80 USP6NL VAT1L VAV3 VCAN VCL VEGFC VEPH1 VIM VIPR1 VOPP1 VWA5A VWA5B2 VWDE VWF WDFY4 WDR17 WDR72 WLS WNK2 WWC1 WWTR1 XBP1 XKR4 XYLT1 YBX3 ZBP1 ZEB2 ZFAND5 ZFHX3 ZFPM2 ZNF189 ZNF215 ZNF331 ZNF385D ZNF483 ZNF521 ZNF536 ZNF704 ZNF710 ZNF831 ZNF98

Column: 41586_2024_8087_MOESM7_ESM.xlsx-Liver-gene
Genes (895): A1BG A1CF A2M AASS ABCA1 ABCA6 ABCA8 ABCB11 ABCB4 ABCC2 ABCC3 ABCC6 ABCD3 ABCG5 ABHD2 ABLIM1 ABLIM3 ABR ABTB2 ACER3 ACMSD ACOT12 ACOX1 ACOXL ACSL1 ACSM2A ACSM2B ACSM5 ACSS3 ACTA2 ACTN1 ADAM28 ADAMTS12 ADAMTS2 ADAMTS9 ADAMTSL3 ADGRA3 ADGRB3 ADGRF5 ADGRG6 ADGRL2 ADGRL4 ADH1B ADH4 ADH6 ADHFE1 ADRA1A ADRA1B AFAP1L1 AFF2 AFF3 AFM AGMO AGTR1 AGXT AHSG AIG1 AK4 AKR1C1 AKR1C8 ALAS1 ALB ALDH1A1 ALDH1A2 ALDH1L1 ALDH1L2 ALDH8A1 ALDOB ALOX5 AMBP ANGPTL3 ANKRD28 ANTXR1 AOX1 AP1B1 AP2A2 APBA1 APOB APOC1 APOC2 APOH APP AQP9 AR ARG1 ARHGAP18 ARHGAP24 ARHGAP29 ARHGAP31 ARHGEF10L ARHGEF26 ARHGEF28 ARK2C ARL15 ASAH1 ASGR1 ASGR2 ASL ASS1 ATF5 ATG7 ATP10A ATP1B3 ATP2B2 ATP8B1 ATP8B4 AZGP1 BAAT BACH2 BANK1 BCL11A BCL11B BCL2L11 BCO2 BDH1 BHMT BHMT2 BICC1 BLK BLNK BMP2K BNC2 BTG2 C1R C1S C3 C4BPA C4BPB C5 C6 C8A C8B C9 C9orf72 CA5A CACNA1C CACNA2D1 CADM1 CADPS2 CALCRL CALD1 CAMK4 CARD11 CARMIL1 CASP10 CCDC102B CCDC198 CCDC50 CCDC88A CD163 CD2 CD247 CD38 CD6 CD74 CD86 CD96 CDC14A CDH11 CDH13 CDH2 CDH5 CDK14 CDO1 CECR2 CEP128 CEP170 CES1 CFH CFHR2 CFHR4 CFI CGNL1 CHN1 CHST15 CHSY3 CIITA CLDN1 CLEC7A CLMN CLNK CNOT6L CNTN3 CNTN4 COL14A1 COL18A1 COL1A1 COL1A2 COL3A1 COL4A1 COL4A2 COL5A1 COL5A2 COL6A3 COL8A1 CP CPB2 CPEB4 CPM CPS1 CPVL CREB3L2 CRIM1 CRISPLD2 CSF2RA CTDSPL CTNNA3 CTSB CUX2 CYB5A CYBB CYP2B6 CYP2C18 CYP2C19 CYP2C8 CYP2C9 CYP2E1 CYP39A1 CYP3A4 CYP3A43 CYP3A5 CYP4A11 CYP4F3 CYRIA CYYR1 DAB2 DAB2IP DAPK1 DAPP1 DCBLD2 DCC DCLK2 DCN DDAH1 DENND2B DENND5B DHCR24 DHODH DIPK2B DLC1 DLG2 DMD DMGDH DMXL2 DNM3 DOCK4 DOCK6 DOCK9 DOK6 DPYS DPYSL3 DTNA DYSF EBF1 EBNA1BP2 ECHDC2 EEPD1 EFNB2 EGFL7 EGFR EHBP1 EHHADH EIF2AK3 EIF2AK4 ELK3 ELOVL6 EMB EMCN EML1 ENG ENPP1 EPAS1 EPB41L3 EPB41L4A EPB41L4B EPB41L5 EPHA3 EPHX1 EPHX2 EPS8 ERG ERN1 ERRFI1 ESR1 EVA1A EXPH5 EXT1 F11 F2 F5 F9 FAM171A1 FAP FAT4 FBN1 FBP1 FBXL7 FBXO17 FBXO21 FBXW7 FCGR2A FCHO2 FCHSD2 FCRL1 FCRL5 FERMT2 FGA FGB FGD2 FGD4 FGD5 FGG FGGY FGL1 FIGN FILIP1 FLRT2 FLT1 FMN1 FMNL2 FMO3 FMO5 FN1 FNDC3A FNIP2 FOXP2 FRMD4A FRMD4B FRRS1 FRY FTCD FUT8 FYB2 FYN GAB1 GAB2 GALNT18 GAREM1 GAS2 GAS7 GATM GBE1 GC GCH1 GCKR GCLC GCLM GDA GHR GK GLCCI1 GLDC GLI2 GLIS3 GLT1D1 GLUL GLYAT GLYATL1 GNA13 GNA14 GNB4 GNG7 GPAM GPC6 GPHN GPR137B GPT2 GRAP2 GRB10 GRB14 GREB1L GREM2 GRHL1 GRK3 GSAP GUCY1A1 GYS2 H6PD HAO1 HDAC9 HECW2 HEG1 HERPUD1 HGD HIF1A HIPK2 HLA-DRA HLA-DRB1 HLF HMCN1 HMGCS2 HOMER2 HOOK1 HP HPD HPN HPR HPX HSD17B2 HSD17B6 HSH2D HSPG2 IGF1 IGFBP2 IGFBP7 IKZF1 IKZF2 IKZF3 IL1R1 IL1RAP IL1RAPL2 IL6R IL7R INSR IPCEF1 IRAK3 IRF8 ITGA1 ITGA4 ITGA9 ITGAX ITGBL1 ITIH1 ITIH2 ITIH3 ITIH4 ITK ITSN1 JAG1 JAM3 KALRN KCND2 KCND3 KCNMA1 KCNT2 KDR KHDRBS2 KIAA1217 KIAA1671 KIF26B KIFC3 KLHL29 KLHL6 KLKB1 KNG1 KYNU L3MBTL4 LAMA2 LAMA4 LAMB1 LAPTM5 LARP1B LBP LDB2 LDLR LEAP2 LEPR LGMN LHFPL6 LIMA1 LIMCH1 LIN7A LIPC LITAF LMCD1 LONRF3 LPIN1 LRMDA LRP6 LRRK1 LRRK2 LTBP1 LURAP1L LYN MAGI1 MAGI2 MAN1A1 MANBA MAOB MAP1B MAP3K8 MAPK10 MASP1 MAT1A MBNL2 MCF2L MCF2L2 MCOLN2 MCTP1 MCUB MEF2C MEI1 MEIS1 MEIS2 MERTK MFSD1 MGLL MGST1 MICU3 MITF MLIP MLXIPL MOB3B MOCOS MPC1 MPDZ MPP7 MRC1 MS4A1 MS4A4A MS4A6A MS4A7 MSR1 MSRB3 MT2A MTHFD1 MTTP MTUS1 MYH10 MYLK MYO16 MYO1B MYOM1 MYRIP MZB1 NADK2 NALCN NAMPT NAV3 NCALD NCOA7 NDUFAF6 NEDD9 NELL2 NFIB NGEF NHS NHSL2 NID1 NLGN4Y NNMT NOS1AP NOSTRIN NOTCH4 NPL NR1H4 NR5A2 NREP NRG1 NRG3 NRP2 NSUN6 NTM NTN1 NUAK1 OAF ONECUT1 ONECUT2 OSBPL10 OSBPL1A OSMR OXNAD1 PAH PALLD PALM2AKAP2 PALMD PANK1 PARD3B PARP15 PARP8 PARVA PAX5 PBLD PBX1 PC PCDH17 PCK1 PCSK6 PDE10A PDE1A PDE3A PDE3B PDGFC PDGFRA PDGFRB PDIA5 PDK1 PDLIM3 PDZRN3 PECAM1 PECR PEMT PEPD PFKFB1 PGCKA1 PGM1 PHACTR1 PHACTR2 PHLDB1 PHLDB2 PHTF2 PID1 PIEZO2 PIK3AP1 PIK3C2B PIK3C2G PIK3CG PIK3R3 PIP4K2A PKP4 PLA2R1 PLCB1 PLCG2 PLEKHA7 PLEKHG1 PLG PLGLB2 PLIN2 PLIN5 PLPP1 PLPP3 PLSCR4 PLXDC2 PLXNA2 PLXNC1 PLXND1 PNPLA3 PODXL PON1 PON3 POR POU2AF1 POU2F2 PPARA PPARGC1A PPFIBP1 PPM1K PPP1R13B PPP2R1B PRCP PRDM1 PREX2 PRICKLE2 PRKCB PRKCH PRKCQ PRKD1 PRKG1 PROS1 PROSER2 PROX1 PRR16 PSAP PSAT1 PTGR1 PTP4A1 PTPN14 PTPN3 PTPRB PTPRC PTPRG PTPRM PYHIN1 QKI RAB20 RAB30 RAB31 RAI14 RALGPS2 RAMP3 RANBP17 RAPGEF4 RAPGEF5 RASA3 RASGRF2 RASGRP1 RASGRP3 RASSF4 RASSF6 RBM47 RBMS3 RBP4 RBPJ RBPMS RGL1 RGN RGS1 RGS3 RHEX RHOJ RIPOR2 RND3 RNF130 RNF144B RNF152 RNF180 ROBO1 ROBO2 ROR2 RORC RUBCNL RUNDC3B RUNX1T1 RYR2 SAA4 SAMD3 SASH1 SAT1 SCML4 SCN8A SCP2 SDC4 SDCBP SEC16B SEL1L SEL1L3 SELENOP SEMA4D SEMA5A SEMA6A SEPTIN11 SERPINA1 SERPINA3 SERPINF2 SERPING1 SETBP1 SFXN5 SGCD SGIP1 SGK2 SH2D3C SH3BP5 SH3PXD2B SHANK3 SHB SHMT1 SHROOM3 SHROOM4 SIK2 SKAP1 SLAMF1 SLAMF6 SLC11A1 SLC13A5 SLC16A10 SLC1A1 SLC1A2 SLC1A3 SLC22A1 SLC22A10 SLC22A25 SLC22A3 SLC22A7 SLC22A9 SLC23A2 SLC24A3 SLC25A18 SLC27A2 SLC28A1 SLC2A2 SLC30A10 SLC38A6 SLC39A14 SLC41A2 SLC4A4 SLC6A1 SLC7A2 SLC8A1 SLCO1B1 SLCO1B3 SLCO2A1 SLCO2B1 SLFN12L SLIT2 SMAD6 SMIM14 SMOC1 SNED1 SOAT1 SOCS6 SORBS1 SORBS2 SORD SOX5 SOX6 SPARC SPATA6L SPATS2 SPCS2 SRD5A1 SRGAP1 SRGAP2 SRGAP2B SRGN ST3GAL6 ST6GAL1 ST6GALNAC3 STAM STAT4 STEAP3 STK17A STOX2 STRBP STX7 SUGCT SULF1 SULT2A1 SYBU SYK SYNPO2 TANC2 TAT TBC1D9 TBCEL TBXAS1 TC2N TCF4 TCF7L1 TDO2 TEK TENM1 TENM2 TENT5C TF TFEC TFPI TFR2 TFRC TGFBR3 THBS2 THEMIS THRB THSD7A TLCD4 TLR2 TM4SF4 TMEM156 TMEM255B TMEM44 TMEM45A TNFAIP8 TNFSF14 TNS1 TOM1L1 TOX TP53INP1 TPD52 TPM1 TPRG1 TPST1 TRMT11 TRPV1 TSC22D3 TSHZ2 TSPAN18 TSPAN9 TTC28 TTC38 TTC39C TTC6 TTPA TXNDC5 TXNIP TYMP UACA UGCG UGDH UGT2B15 UGT2B4 UNC5C UPB1 VCAN VNN1 WDFY4 WDR72 WWC1 WWTR1 XBP1 XDH XYLB YES1 ZBTB16 ZBTB46 ZEB2 ZFAND5 ZFHX4 ZFPM2 ZNF215 ZNF331 ZNF385B ZNF423 ZNF462 ZNF521 ZNF710 ZNF831

Column: 41586_2024_8087_MOESM7_ESM.xlsx-Breast-gene
Genes (804): A2M ABCA1 ABCA10 ABCA6 ABCA9 ABCB1 ABCC1 ABCC4 ABCC9 ABHD12 ABI3BP ABLIM1 ABR ACACB ACER3 ACO1 ACSL1 ACSL4 ACSS2 ACSS3 ACVR1C ADAM12 ADAM19 ADAM28 ADAMTS12 ADAMTS9 ADAP2 ADCY6 ADGRF5 ADGRL2 ADGRL4 ADH1B ADIPOQ ADIPOR2 AEBP1 AFAP1L1 AFF3 AGAP1 AGBL4 AGPAT2 AKT2 ALDH2 ALOX5 ALS2 ANGPT2 ANGPTL4 ANK2 ANO1 ANO2 ANO6 ANTXR1 AOAH AP1B1 AP2A2 APMAP APOE APOL6 APP AQP7 ARAP2 ARHGAP18 ARHGAP22 ARHGAP24 ARHGAP29 ARHGAP31 ARHGAP42 ARHGAP6 ARHGEF17 ARHGEF28 ARHGEF6 ARL15 ASPH ATG7 ATP6V0A2 ATP8B4 B4GALT5 BACE2 BACH2 BANK1 BCL11A BCL11B BCL6 BICC1 BLCAP BLK BLNK BMP2K BNC2 BTG1 BTG2 BTK C2CD2 C6 CACNA1C CACNA2D1 CACNB2 CADPS2 CALCRL CALD1 CAMK4 CARD11 CASP10 CAT CAV1 CAV2 CCDC102B CCDC186 CCDC50 CCDC88A CCN2 CCND3 CD163 CD2 CD247 CD2AP CD36 CD38 CD4 CD69 CD86 CD93 CD96 CDC14A CDC14B CDC42BPA CDH11 CDH13 CDH5 CDH6 CDK15 CDYL CEBPD CEMIP2 CEP112 CEP128 CEP170 CERS6 CHN1 CHST15 CHSY3 CIDEA CIDEC CIITA CKLF CLCN5 CLEC2D CLEC4C CLEC7A CLMN CLMP CLN8 CLSTN2 CNOT6L COBLL1 COL12A1 COL14A1 COL15A1 COL18A1 COL19A1 COL1A1 COL1A2 COL24A1 COL26A1 COL3A1 COL4A1 COL4A2 COL5A1 COL5A2 COL6A1 COL6A2 COL6A3 COL8A1 CORO1C CPA3 CPEB4 CPM CPVL CREB3L2 CRISPLD2 CRLS1 CRYBG1 CSF1R CSF2RA CTNNBL1 CTSB CTTNBP2 CUX2 CYB5A CYBB CYFIP1 CYP7B1 CYTH3 CYTIP CYYR1 DAAM2 DAB2 DAPK1 DAPK2 DCLK1 DCN DENND2B DENND5B DGAT2 DIP2C DIPK2B DISC1 DLC1 DLG2 DMD DMXL2 DNASE1L3 DNM3 DOCK4 DOCK6 DOCK9 DPYSL3 DTNA DUSP1 DYNC2H1 DYSF EAF2 EBF1 EBF2 ECHDC2 ECM2 EDNRA EEPD1 EFNB2 EGFL7 EGFR EHBP1 EIF2AK3 ELK3 ELL2 ELMOD3 EMB EMCN EMP1 ENG ENPEP ENPP2 ENPP3 EPAS1 EPB41L1 EPB41L3 EPB41L4A EPHB1 EPM2A EPS8 ERG ERN1 ERV3-1 ETS1 FABP4 FAP FAT1 FAT4 FBN1 FBXW7 FCGR2A FCHO2 FCHSD2 FCRL1 FCRL5 FER FERMT2 FGD4 FGD5 FHIP1A FIGN FLT1 FLT3 FMN1 FMNL2 FN1 FNDC3A FNDC3B FNIP2 FOXP2 FRMD3 FRMD4A FRMD4B FRMD6 FRY FUT8 FYB1 FYN FZD4 G0S2 GAB1 GABRE GALC GALNT18 GAS7 GATA2 GBE1 GEM GHR GJC1 GLCCI1 GLIS3 GLT1D1 GLUL GNA13 GNAI1 GNG7 GNPTAB GPAM GPC6 GPD1 GPR183 GPRIN3 GRAMD1B GRAP2 GRB10 GRID1 GRK3 GRM8 GSAP GSDMB GSE1 GUCY1A1 GUCY1A2 GUCY1B1 GULP1 GYG2 HACD2 HDC HECW2 HEG1 HERPUD1 HIP1 HIVEP3 HK2 HLA-DPA1 HLA-DPB1 HLA-DQA1 HLA-DQB1 HLA-DRA HLA-DRB1 HMCN1 HOOK2 HPGD HPGDS HS3ST3B1 HSDL2 HSH2D HSP90B1 HSPG2 IFI44L IFNAR2 IFNLR1 IGFBP7 IKZF1 IKZF3 IL18R1 IL33R IL3RA IL4R IL7R INSR IPCEF1 IRAG1 IRAG2 IRAK3 IRF4 IRF7 IRF8 IRS2 ITGA1 ITGA4 ITGA6 ITGA7 ITGA9 ITGAX ITIH5 ITK ITSN1 IVNS1ABP JAG1 JAML KALRN KAZN KCND2 KCNK10 KCNMA1 KCNQ1 KCNQ5 KHDRBS2 KIAA1549 KIAA1671 KIF26B KIT KLHL6 KYNU LAIR1 LAMA2 LAMA4 LAMB1 LAMP5 LARP1B LDB2 LDLRAD3 LEF1 LGMN LGR4 LHFPL2 LHFPL6 LIMA1 LIMCH1 LIPE LMAN1 LMO4 LPAR1 LPAR6 LPCAT2 LPL LRMDA LRP1 LRRK2 LVRN MAGI1 MAGI2 MAML3 MAN1A1 MAOB MAP3K20 MAPK10 MCAM MCOLN2 MCTP1 MCTP2 ME1 MECOM MED12L MEIS1 MEIS2 MERTK MEST MFSD1 MGST1 MITF MLXIPL MMP16 MPEG1 MRC2 MS4A1 MS4A2 MS4A6A MS4A7 MSR1 MSRA MSRB3 MTSS1 MYO1B MZB1 NALF1 NAMPT NAV2 NAV3 NBEA NBEAL1 NCK2 NDEL1 NDRG1 NDUFAF6 NEDD9 NEGR1 NHSL1 NHSL2 NIBAN3 NLRC5 NNMT NOSTRIN NOTCH3 NOTCH4 NOX4 NPC1 NPL NR2F2 NR5A2 NRXN3 NTM OGFRL1 OSBPL10 OXNAD1 P2RX1 P2RY14 PACSIN1 PAG1 PALD1 PALLD PALM2AKAP2 PALMD PARD3B PARP15 PARP8 PARVA PAX5 PC PCDH17 PCDH7 PCDH9 PCOLCE2 PCSK5 PDE10A PDE1A PDE1C PDE3A PDE3B PDE4B PDE5A PDE7B PDGFC PDGFD PDGFRB PDK1 PDK4 PDLIM1 PDZD2 PDZRN3 PEAK1 PECAM1 PECR PFKFB1 PFKFB3 PHEX PHLDB1 PHLDB2 PIK3R3 PIK3R5 PIM2 PIP5K1B PKP4 PLAAT3 PLAC8 PLCB1 PLCB4 PLCG2 PLCL1 PLEK PLEKHG1 PLEKHH2 PLIN1 PLIN4 PLIN5 PLOD2 PLPP1 PLPP3 PLSCR4 PLVAP PLXDC1 PLXDC2 PLXNA2 PLXNA4 PNPLA2 PODXL POSTN POU2AF1 POU2F2 PPARG PPM1H PPM1K PPP1R13B PPP2R1B PRDM1 PRELID2 PREX2 PRICKLE1 PRICKLE2 PRKAR2B PRKCA PRKCB PRKCH PRKCQ PRKD1 PRKG1 PRKX PRR16 PRRX1 PRXL2A PSAP PTGER3 PTPN14 PTPRB PTPRC PTPRG PTPRM PTPRS PXDN PYHIN1 PZP QKI RAB27B RAB30 RAB31 RABGAP1L RAI14 RALGAPA2 RALGPS2 RAP1GAP2 RAPGEF4 RAPGEF5 RASGRF2 RASGRP3 RASSF2 RBM47 RBMS3 RBPJ RBPMS RCAN2 RCSD1 RDH5 RESF1 RETSAT RGL1 RGS1 RGS13 RGS5 RGS7 RHEX RHOBTB3 RHOH RHOJ RIPOR2 RNF144B RNF150 RNF152 ROR2 RORA RPS6KA5 RRBP1 RTN1 RTN3 RUBCNL RUNX1T1 RUNX2 SAA1 SAMD3 SAMSN1 SASH1 SAT1 SCML4 SCN9A SEC24A SEL1L SEL1L3 SEMA3A SEMA4D SEMA5A SEMA6A SEPTIN11 SERPINF1 SFRP2 SGCD SGIP1 SGK1 SH3D19 SH3PXD2B SH3RF1 SHANK3 SHROOM4 SIK2 SKAP1 SLA SLC12A3 SLC15A4 SLC16A7 SLC18A2 SLC19A3 SLC1A3 SLC20A1 SLC24A3 SLC2A3 SLC35F3 SLC39A11 SLC44A2 SLC8A1 SLC8A3 SLC9A7 SLC9A9 SLCO2A1 SLCO2B1 SLCO3A1 SLFN12L SLIT2 SLIT3 SMAD1 SMC6 SMYD3 SNED1 SNRK SORBS1 SORT1 SOX5 SP140 SPARC SPARCL1 SPATS2 SPCS2 SPECC1 SPRED1 SPRY1 SPTBN1 SRGN ST3GAL2 ST6GAL1 ST6GALNAC3 ST8SIA1 STAT4 STK17A STOM STOX2 STX3 STXBP5 STXBP6 SUGCT SULF1 SULF2 SUSD1 SVIL SYK SYNPO2 SYTL2 SYTL3 TATDN3 TBXAS1 TC2N TCF4 TEAD1 TEK TENM3 TENM4 TENT5C TESPA1 TEX2 TFEC TFPI TGFBR3 THBS2 THEMIS THRB THSD7A TJP1 TLE1 TLN2 TLR2 TMEM131L TMEM132C TMEM156 TMEM164 TMTC1 TNFAIP2 TNFRSF21 TNIK TNS1 TOP6BL TOX TP53INP1 TPD52 TPSAB1 TPSB2 TPST1 TRAF3IP3 TRAM2 TRARG1 TRHDE TRPC6 TRPM2 TSHZ2 TSPAN13 TTC39C TTC7B TXK TXNDC11 TXNDC5 UACA UBE2J1 UGCG UGP2 USP6NL VCAN VKORC1L1 VWA5A VWF WDFY4 WDPCP WNT5B WWTR1 XBP1 ZBTB7C ZDHHC17 ZEB2 ZFAT ZFHX3 ZFHX4 ZFP36 ZFPM2 ZNF117 ZNF521 ZNF710 ZNF804A ZNF831 ZNRF1

Column: 41586_2024_8087_MOESM7_ESM.xlsx-Kidney-gene
Genes (770): A2M ABCA1 ABCC4 ABCC9 ABHD12 ABLIM1 ABR ABTB2 ACER3 ACSL1 ACSL4 ACTN1 ADAM12 ADAM19 ADAM28 ADAMTS1 ADAP2 ADCY3 ADGRE2 ADGRF5 ADGRL2 ADGRL4 AEBP1 AFAP1L1 AFF3 AGBL4 AHR AK3 AKAP12 AKNA ALCAM ALOX5 ALS2 ANGPT1 ANKS1B ANO2 ANO3 ANPEP ANXA11 AOAH AP1B1 AP1S3 APBA2 APBB2 APOE APP AREG ARHGAP10 ARHGAP17 ARHGAP18 ARHGAP24 ARHGAP29 ARHGAP31 ARHGAP44 ARHGAP6 ARHGEF10 ARHGEF17 ARHGEF38 ARHGEF6 ARL15 ARRB2 ASAH1 ASAP2 ASIC2 ASTN2 ATG7 ATP10A ATP1A1 ATP6V0A2 ATP8B4 ATP9A AUTS2 AXL B2M BACE2 BANK1 BASP1 BCL11A BCL11B BIN2 BLK BLNK BMERB1 BMP2K BTNL9 C1QA C1QB C1orf21 C7 CACNA1C CACNA2D3 CACNB2 CADPS CADPS2 CALCRL CALD1 CAMK4 CAPN2 CARD11 CASK CASR CCDC102B CCDC198 CCDC88A CCL5 CCN1 CCSER1 CD163 CD2 CD247 CD36 CD55 CD59 CD6 CD69 CD7 CD74 CD83 CD86 CD9 CD96 CDC14A CDC42BPA CDH11 CDH13 CDK14 CDK15 CELSR1 CEP128 CEP170 CERS6 CGNL1 CHRM3 CIITA CKLF CLDN10 CLEC2D CLEC7A CLIP2 CLMN CMTM6 CMTM8 CNOT6L CNST CNTN4 COBL COBLL1 COL18A1 COL1A1 COL1A2 COL25A1 COL27A1 COL3A1 COL4A1 COL4A2 COL5A1 COL5A2 COL6A3 COL7A1 COL8A1 CPA3 CPA6 CPM CPVL CREB3L2 CREB5 CRISPLD2 CRYL1 CSF1R CSF2RA CSF3R CTNNBL1 CTSB CTSS CXCR4 CYBA CYBB CYRIA CYTH3 CYYR1 DAAM2 DACH1 DAPK1 DAPP1 DCDC2 DCLK2 DENND2A DENND5B DEPTOR DIPK2B DLC1 DMD DMXL2 DNAH14 DNM3 DOCK4 DOCK6 DOCK9 DOK6 DOT1L DSE DST DUSP16 DYSF EBF1 EBF2 EDEM1 EEIG2 EEPD1 EFNB2 EGFL7 EHD4 ELK3 EMB EMCN EMILIN2 ENG EPAS1 EPB41L1 EPB41L3 EPB41L4A EPHA3 EPS8 EPS8L2 ERBB4 ERG ESM1 ESRRG ETS1 ETV6 FAM20A FAT1 FBN1 FBXL2 FBXL7 FBXW7 FCGR2A FCHO2 FCHSD2 FCRL1 FER FGD2 FGD5 FGF13 FHIP1A FHL2 FIGN FILIP1 FLT1 FLT3 FMN1 FMNL2 FN1 FOXO1 FPR3 FRMD3 FRMD4A FRY FUT8 GAB1 GAB2 GALC GALNT18 GAREM1 GAS7 GATA2 GBP5 GDA GFOD1 GJC1 GK GLCCI1 GLIS3 GLUL GNA13 GNA14 GNB4 GNG2 GNG7 GNLY GPC5 GPR137B GPR183 GRAP2 GRB10 GRK3 GRK5 GRN GSE1 GTF2IRD1 GUCY1A1 GUCY1A2 GULP1 GZMA GZMB HCK HCST HDAC9 HDC HEATR3 HECW2 HEYL HIVEP3 HKDC1 HLA-C HLA-DPA1 HLA-DPB1 HLA-DQA1 HLA-DQB1 HLA-DRA HLA-DRB1 HLA-DRB5 HPGD HPGDS HPS5 HSH2D HSPG2 ICOS ID3 IFI30 IGF2BP2 IGFBP4 IGFBP7 IKZF2 IKZF3 IL12RB2 IL18 IL18R1 IL1R1 IL1RAPL1 IL33R IL7R INPP4B INSR IRAK3 IRF8 ITGA1 ITGA2 ITGA3 ITGA6 ITGA9 ITGAX ITGB6 ITGB8 ITK ITPRIP ITSN1 IVNS1ABP JAG1 JAML JUP KALRN KAT2B KAZN KCNE4 KCNIP4 KCNMA1 KCNN3 KCNQ1 KCNQ3 KDR KHDRBS3 KIAA1217 KIAA1549 KIFC3 KIT KLHL13 KLHL23 KLHL5 KLHL6 KLRD1 KLRF1 KLRK1 KYNU LAIR1 LAMA4 LAMB1 LAMC1 LAPTM5 LARGE1 LCK LDB2 LDLRAD3 LGMN LGR4 LHFPL6 LIMCH1 LMCD1 LMO4 LMO7 LPCAT2 LRMDA LRP1 LRRK1 LTBP1 LYN LZTS1 MACROD2 MAGI1 MAML3 MANBA MAOB MAP1B MAP3K8 MB21D2 MCF2L MCOLN2 MCTP1 MCTP2 MECOM MEGF11 MEIS1 MEIS2 MERTK MET MFHAS1 MFSD1 MGAT1 MGLL MGP MICAL2 MICAL3 MLPH MPDZ MS4A1 MS4A2 MS4A4A MS4A6A MS4A7 MSR1 MTHFD1L MTUS1 MXD1 MYBL1 MYO1B MYO1D MYO1E MYO3B MYO5B MYO6 MYOF NAALADL2 NAIP NAMPT NAV1 NAV2 NBEAL1 NCALD NCAM1 NCKAP5 NDEL1 NFASC NFIB NGF NHS NID1 NINL NKG7 NOSTRIN NOTCH3 NOTCH4 NPL NR2F2 NR3C2 NRG3 NRP2 NRXN3 OSBPL10 OXNAD1 OXR1 P2RY14 PAG1 PAK1 PALD1 PALLD PALM2AKAP2 PALMD PAQR5 PARD6B PARP8 PAX8 PBX1 PBX4 PCDH9 PDE1A PDE1C PDE3A PDE3B PDE5A PDGFD PDGFRA PDGFRB PDLIM1 PDZD2 PECAM1 PFKP PFN1 PHACTR2 PHLDA1 PHLDB2 PHTF2 PIEZO2 PIK3AP1 PIK3R3 PILRA PISD PITPNM2 PKHD1 PKIG PLAUR PLCB4 PLCE1 PLCG2 PLCL1 PLEKHA7 PLEKHG1 PLPP1 PLPP3 PLVAP PLXDC1 PLXDC2 PLXNA2 PLXND1 PODXL POU2AF1 POU2F2 PPA1 PPARA PPARD PPARG PPM1H PPP1R13B PPP1R16B PPP2R2B PPP2R3A PREX2 PRF1 PRICKLE2 PRKCI PRKCQ PRKD1 PRKG1 PRR16 PRSS23 PSAP PTEN PTGS1 PTH1R PTPN13 PTPN3 PTPRB PTPRD PTPRG PTPRK PYHIN1 PZP QKI RAB11FIP3 RAB20 RAB27B RAB31 RALGPS2 RAPGEF4 RAPGEF5 RARB RASGRF2 RASGRP1 RASGRP3 RASSF2 RBBP8 RBFOX1 RBFOX2 RBMS2 RBMS3 RCAN2 REPS1 RFFL RGCC RGL3 RGS13 RGS5 RGS6 RHOBTB3 RHOH RHOJ RHPN2 RNF125 RNF130 RNF144B RNF152 RNF180 ROBO1 RPS6KA2 RTKN2 RTN1 RUNX1T1 RUNX2 RUNX3 RYR3 S100A2 SAMD12 SAMD3 SAMD4A SAMD5 SAMHD1 SAMSN1 SARAF SAT1 SCML4 SCNN1A SEC14L1 SEL1L3 SEMA4B SEMA5A SEPTIN10 SEPTIN9 SERPINB9 SERPINE1 SGIP1 SGMS2 SH2B3 SH2D3C SH3BP5 SH3D19 SH3PXD2B SH3RF1 SH3RF3 SHANK2 SHANK3 SHROOM3 SHROOM4 SIGLEC1 SIM2 SKAP1 SLC11A1 SLC12A1 SLC12A2 SLC13A3 SLC16A10 SLC16A5 SLC17A1 SLC18A2 SLC1A3 SLC20A1 SLC22A23 SLC24A3 SLC2A9 SLC35F1 SLC38A11 SLC43A2 SLC44A1 SLC4A4 SLC4A7 SLC7A2 SLC7A7 SLC8A1 SLC8A3 SLCO2A1 SLCO2B1 SLFN12L SLIT3 SMAD3 SMS SMYD3 SNED1 SORBS1 SOX5 SPARC SPARCL1 SPECC1 SPI1 SPOCK2 SPRY1 SRGAP2 SRGAP2B SRGN ST18 ST3GAL2 ST3GAL3 ST6GAL1 ST6GALNAC3 ST8SIA6 STAB1 STAM STOX2 STRBP STX3 STXBP5 STXBP6 SULF1 SULF2 SVIL SYAP1 SYK SYNE2 SYTL3 TACC1 TAMALIN TANC1 TBC1D9 TBX2 TBXAS1 TC2N TCF4 TCF7L1 TENM4 TESPA1 TFCP2L1 TFEC TFRC TGFBI THBS1 THEMIS THEMIS2 THSD4 THSD7B TIMP1 TIMP2 TIMP3 TJP2 TLE1 TLR2 TMCC3 TMEM156 TMSB4X TMTC1 TNC TNFSF13B TNIK TOX TPD52 TPRG1 TPSAB1 TPSB2 TRIM2 TRPC4 TRPM2 TSHZ2 TSPAN5 TTN TXK TXNDC11 TYROBP UACA UBAP1 UBXN2B UGP2 UNC5C UPP1 USP13 UVRAG VASH1 VCL VWA5A VWF WDFY4 WDR72 WWC1 WWTR1 YAP1 ZBTB46 ZDHHC14 ZEB2 ZFPM2 ZNF331 ZNF521 ZNF704 ZNF710 ZNF831 ZNRF1

Column: 41586_2024_8087_MOESM8_ESM.xlsx-1_Xenium_hMulti_v1_metadata-Gene
Genes (375): ABCC11 ACE2 ACKR1 ACTA2 ACTG2 ADAM28 ADAMTS1 ADGRE1 ADGRL4 ADH1C ADH4 ADIPOQ AGER AGR3 AHSP AIF1 ALAS2 ALDH1A3 AMY2A ANGPT2 ANPEP APCDD1 APOA5 APOBEC3A APOLD1 AQP2 AQP3 AQP8 AQP9 AR ARFGEF3 ASCL1 ASCL3 ASPN BAMBI BANK1 BASP1 BBOX1 BCL2L11 BMX BTNL9 C1orf162 C5orf46 C6orf118 C7 CA4 CAPN8 CAV1 CAVIN1 CAVIN2 CCDC39 CCDC78 CCL19 CCL27 CCL5 CCNB2 CCR2 CCR7 CD14 CD163 CD19 CD1A CD1C CD1E CD2 CD247 CD27 CD274 CD28 CD300E CD34 CD3D CD3E CD4 CD5L CD68 CD69 CD70 CD79A CD83 CD86 CD8A CD93 CDH16 CDK1 CENPF CFAP276 CFAP53 CFB CFHR1 CFHR3 CFTR CHGA CIMIP1 CLCA1 CLCA2 CLEC10A CLEC14A CLEC4E CLIC6 CNN1 COCH COL17A1 COL5A2 COXFA4L3 CPA3 CRHBP CRISPLD2 CSF2RA CSF3 CTLA4 CTSG CTSK CXCL10 CXCL2 CXCL6 CXCL9 CXCR4 CYP1A1 CYP2A7 CYP2B6 CYP2F1 CYP3A4 CYP4B1 CYTIP DERL3 DES DIRAS3 DMBT1 DNAAF1 DNASE1L3 DPEP1 DPT DST DUSP2 ECSCR EDN1 EDNRB EGFL7 EGFR EHF ELF5 EPCAM ERBB2 ERG ESR1 FAS FBLN1 FBN1 FCER1A FCGR1A FCGR3A FCN1 FCN2 FGFBP1 FGFBP2 FGL2 FHL2 FKBP11 FOXA1 FOXI1 FOXJ1 FOXP3 FSTL3 FXYD2 GATA2 GATM GCG GDF15 GEM GHRL GKN2 GLIPR1 GLYATL1 GNG11 GNLY GPC1 GPC3 GPR183 GPRC5A GPX2 GYPA GYPB GZMA GZMB GZMK HAMP HAVCR2 HEMGN HEPACAM2 HES4 HIGD1B HLA-DQB2 HMGCS2 HPGDS HPX IGF1 IGSF6 IL1R2 IL2RA IL33R IL3RA IL7R INMT INS IRF8 KCNK3 KCNMA1 KIT KLK11 KLRB1 KLRC1 KLRD1 KNG1 KRT20 KRT7 LAG3 LAMP3 LGI4 LGR5 LIF LILRA4 LILRA5 LILRB2 LILRB4 LPL LTBP2 LY6D LY86 LYVE1 MALL MAMDC2 MARCO MCEMP1 MCF2L MDM2 MEDAG MEF2C MEST MET MFAP5 MKI67 MLANA MLPH MMRN1 MMRN2 MNDA MPEG1 MRC1 MS4A1 MS4A2 MS4A4A MS4A6A MYBPC1 MYC MYH11 MYLK MZB1 NAT8 NCOR2 NKG7 NPDC1 NTN4 OGN OPRPN PCNA PCOLCE PCP4 PCSK2 PDCD1 PDGFRA PDGFRB PDPN PEBP4 PECAM1 PGR PLA2G7 PLAC9 PLCG2 PLD4 PLIN4 PMP22 PPARG PPP1R1A PPP1R1B PPY PRDM1 PRF1 PRG4 PROX1 PTGDS PTN PTPRC PVALB RAMP2 RAPGEF3 RBP5 RERGL RETN RGS16 RIDA RND1 RTKN2 S100A1 S100A12 SCGB2A1 SCGN SELE SELL SEMA3C SERPINB2 SERPINB3 SERPINB9 SFRP2 SFRP4 SFTA2 SH2D3C SLAMF1 SLAMF7 SLC18A2 SLC22A8 SLC26A2 SLC26A3 SLC4A1 SMIM24 SMYD2 SNAI1 SNCA SNCG SNTN SOX17 SOX18 SOX2 SPDEF SPI1 SPIB SRPX SST STC1 STC2 STEAP4 TAC1 TAT TBX3 TCF15 TCF4 TCIM TCL1A TENT5C TFF2 TFPI THAP2 THBS2 THY1 TIMP4 TM4SF18 TM4SF4 TMC5 TMEM100 TMEM174 TMEM52B TNC TNFRSF13B TNFRSF17 TNFRSF9 TOP2A TREM2 TSPAN19 UBE2C UMOD UPK3B VCAN VSIG4 VWA5A VWF

Column: 41586_2024_8087_MOESM8_ESM.xlsx-1_Xenium_hMulti_v1_metadata-Ensembl_ID
Genes (374): ABCC11 ACE2 ACKR1 ACTA2 ACTG2 ADAM28 ADAMTS1 ADGRE1 ADGRL4 ADH1C ADH4 ADIPOQ AGER AGR3 AHSP AIF1 ALAS2 ALDH1A3 AMY2A ANGPT2 ANPEP APCDD1 APOA5 APOBEC3A APOLD1 AQP2 AQP3 AQP8 AQP9 AR ARFGEF3 ASCL1 ASCL3 ASPN BAMBI BANK1 BASP1 BBOX1 BCL2L11 BMX BTNL9 C1orf162 C5orf46 C6orf118 C7 CA4 CAPN8 CAV1 CAVIN1 CAVIN2 CCDC39 CCDC78 CCL19 CCL27 CCL5 CCNB2 CCR2 CCR7 CD14 CD163 CD19 CD1A CD1C CD1E CD2 CD247 CD27 CD274 CD28 CD300E CD34 CD3D CD3E CD4 CD5L CD68 CD69 CD70 CD79A CD83 CD86 CD8A CD93 CDH16 CDK1 CENPF CFAP276 CFAP53 CFB CFHR1 CFHR3 CFTR CHGA CIMIP1 CLCA1 CLCA2 CLEC10A CLEC14A CLEC4E CLIC6 CNN1 COCH COL17A1 COL5A2 COXFA4L3 CPA3 CRHBP CRISPLD2 CSF2RA CSF3 CTLA4 CTSG CTSK CXCL10 CXCL2 CXCL6 CXCL9 CXCR4 CYP1A1 CYP2A7 CYP2B6 CYP2F1 CYP3A4 CYP4B1 CYTIP DERL3 DES DIRAS3 DMBT1 DNAAF1 DNASE1L3 DPEP1 DPT DST DUSP2 ECSCR EDN1 EDNRB EGFL7 EGFR EHF ELF5 EPCAM ERBB2 ERG ESR1 FAS FBLN1 FBN1 FCER1A FCGR1A FCGR3A FCN1 FCN2 FGFBP1 FGFBP2 FGL2 FHL2 FKBP11 FOXA1 FOXI1 FOXJ1 FOXP3 FSTL3 FXYD2 GATA2 GATM GCG GDF15 GEM GHRL GKN2 GLIPR1 GLYATL1 GNG11 GNLY GPC1 GPC3 GPR183 GPRC5A GPX2 GYPA GYPB GZMA GZMB GZMK HAMP HAVCR2 HEMGN HEPACAM2 HES4 HIGD1B HLA-DQB2 HMGCS2 HPGDS HPX IGF1 IGSF6 IL1R2 IL2RA IL33R IL3RA IL7R INMT INS IRF8 KCNK3 KCNMA1 KIT KLK11 KLRB1 KLRC1 KLRD1 KNG1 KRT20 KRT7 LAG3 LAMP3 LGI4 LGR5 LIF LILRA4 LILRA5 LILRB2 LILRB4 LPL LTBP2 LY6D LY86 LYVE1 MALL MAMDC2 MARCO MCEMP1 MCF2L MDM2 MEDAG MEF2C MEST MET MFAP5 MKI67 MLANA MLPH MMRN1 MMRN2 MNDA MPEG1 MRC1 MS4A1 MS4A2 MS4A4A MS4A6A MYBPC1 MYC MYH11 MYLK MZB1 NAT8 NKG7 NPDC1 NTN4 OGN OPRPN PCNA PCOLCE PCP4 PCSK2 PDCD1 PDGFRA PDGFRB PDPN PEBP4 PECAM1 PGR PLA2G7 PLAC9 PLCG2 PLD4 PLIN4 PMP22 PPARG PPP1R1A PPP1R1B PPY PRDM1 PRF1 PRG4 PROX1 PTGDS PTN PTPRC PVALB RAMP2 RAPGEF3 RBP5 RERGL RETN RGS16 RIDA RND1 RTKN2 S100A1 S100A12 SCGB2A1 SCGN SELE SELL SEMA3C SERPINB2 SERPINB3 SERPINB9 SFRP2 SFRP4 SFTA2 SH2D3C SLAMF1 SLAMF7 SLC18A2 SLC22A8 SLC26A2 SLC26A3 SLC4A1 SMIM24 SMYD2 SNAI1 SNCA SNCG SNTN SOX17 SOX18 SOX2 SPDEF SPI1 SPIB SRPX SST STC1 STC2 STEAP4 TAC1 TAT TBX3 TCF15 TCF4 TCIM TCL1A TENT5C TFF2 TFPI THAP2 THBS2 THY1 TIMP4 TM4SF18 TM4SF4 TMC5 TMEM100 TMEM174 TMEM52B TNC TNFRSF13B TNFRSF17 TNFRSF9 TOP2A TREM2 TSPAN19 UBE2C UMOD UPK3B VCAN VSIG4 VWA5A VWF
